Paper: PMC9584899
Source: Rummagene, which extracts columns of genes from supplementary tables. Genes are given as human symbols even where the study used another organism, and not in the table's order.

Column: 41392_2022_1196_MOESM1_ESM.docx-1-Genes
Caption: expression was observed (r = −0.14, p = 0.002; Fig. 1c and Supplementary Fig. **S1b**)  Supplementary_Materials
Genes (5): GAPDH S100A7 CD68 CXCL9 CD274
